Source: Rummagene, which extracts columns of genes from supplementary tables. Genes are given as human symbols even where the study used another organism, and not in the table's order.

Genes (6): AR, ASCL1, CHGA, ENO2, GAPDH, KLK3
Column: mmc2.xlsx-Table_S1-Table_S1_RTqPCR_Oligonucleotides
Caption: Supplementary data 2

Genes (820): A4GALT, AADAT, ABCC8, ABHD1, ABLIM2, ABR, ACACA, ACKR3, ACP3, ACSL3, ACSL4, ACSL6, ADAMTS17, ADARB2, ADCY1, ADCY5, ADCY7, ADGRA2, ADGRB2, ADORA2B, ADRA1A, ADRA2C, ADSS1, AFF3, AGAP2, AGPAT2, AIDA, ALDH1A3, ALDH5A1, ALS2CL, AMDHD1, AMH, AMIGO2, ANGPT2, ANKRD22, ANKRD24, ANKRD44, ANKRD6, ANO7, ANO9, ANTXR1, AOC1, AP3B2, APBA1, APC2, APLF, APLN, APLP1, APOL1, APOL3, APOL6, AQP3, ARHGAP19, ARHGAP20, ARHGAP27, ARHGAP31, ARHGAP32, ARHGAP35, ARHGEF25, ARHGEF3, ARHGEF38, ARHGEF39, ARHGEF40, ARHGEF6, ARX, ASRGL1, ASTL, ATAD2, ATOH8, ATP10D, ATP11C, ATP13A3, ATP6V0D1, ATP6V1H, AURKB, AUTS2, AZGP1, B3GNT5, BATF2, BEAN1, BEND4, BEND6, BHLHA15, BHLHE41, BIRC5, BMF, BMPR1B, BRINP1, BRSK1, BTC, BUB1B, C19orf81, C1R, C2orf72, C3orf52, CA11, CACHD1, CACNA2D2, CACNB2, CACNG4, CAMK1D, CAMK2B, CAMK2G, CBLN2, CBR3, CBX7, CCDC18, CCDC60, CCDC69, CCDC85A, CCNJL, CCNO, CD200, CD24, CD274, CD33, CD63, CD83, CDC25B, CDC25C, CDC6, CDH18, CDH3, CDH8, CDK1, CDK5R1, CDKL5, CDKN2A, CECR2, CELSR1, CENPI, CENPM, CERCAM, CERK, CFAP221, CHD3, CHGB, CHMP3, CHRD, CHRM3, CHRNA2, CHRNA3, CHRNB2, CHTF18, CIB2, CLCF1, CLIC5, CLIP2, CLSTN3, CLU, CNIH2, CNIH3, CNTN5, COL16A1, COL27A1, COL6A2, COL8A2, COL9A2, COLEC12, CPLX1, CPNE5, CPNE9, CPQ, CPT1C, CRACDL, CREB3L1, CREG2, CRISPLD1, CSF1, CSGALNACT1, CTTNBP2, CXXC5, CYB5D1, CYRIA, DAB1, DACH1, DAPK1, DAPK2, DDC, DDIAS, DEGS2, DENND3, DEPDC1, DISP2, DLG2, DLGAP3, DLGAP5, DLX2, DLX3, DMTN, DNA2, DNAH9, DNAJC6, DOCK10, DOK4, DOT1L, DPYSL2, DPYSL3, DTNA, DTX3, DUS1L, DUSP15, DUSP4, DUSP5, DUSP6, DUSP9, DYNC1I1, DZANK1, DZIP1L, E2F1, EBF2, EBF4, EDN2, EFCAB12, EFHD1, EFNB3, EGFL7, EGLN3, EIF2S1, EIF4E3, EIF5A, ELAPOR1, ELFN2, ELK3, ELL2, ELOVL7, EMID1, EML2, EMP3, ENTPD1, ENTREP1, EPAS1, EPB41L1, EPB41L4A, EPHB2, ERCC6L, ERICH5, ESPL1, ETNK2, ETNPPL, ETV1, EXO1, EYA2, F5, FAM110C, FAM111B, FAM13A, FAM171A2, FAM20C, FAM78A, FBLIM1, FBLN2, FBLN7, FBXL2, FBXO2, FBXO32, FBXO44, FBXO6, FERMT1, FLT3, FMNL1, FMO4, FNDC5, FOS, FOXC1, FOXD1, FOXN3, FRAS1, FRMD3, FRMPD1, FRMPD2, FSBP, FSTL4, FYN, FYRD1, FZD2, GAB3, GABBR1, GAD1, GAL, GALNT14, GARNL3, GAS1, GBP3, GCNT1, GDPD5, GFI1, GGN, GIMAP2, GINS4, GJB2, GLIS2, GNAI1, GNAO1, GPC5, GPER1, GPLD1, GPR137B, GPR27, GRAMD4, GRB10, GREB1, GRIK1, GRIN3A, GSAP, H2AC11, H2AC14, H2BC11, H4C11, H4C9, HACD3, HCN2, HERC3, HFM1, HIVEP3, HK2, HMMR, HNF4G, HOXA1, HOXA10, HOXA11, HOXA9, HOXC10, HOXC12, HOXC13, HOXC8, HOXC9, HPGD, HRK, HS3ST3B1, HSD17B14, HSPBP1, HTR6, HTRA1, HYDIN, ID4, IFITM1, IGF1R, IGFBP3, IGSF1, IHH, IKZF3, IL15, IL1RN, IL27RA, IL4R, INHBB, IQGAP3, IRF1, IRX3, ISM2, ITGA3, ITGB4, ITPK1, ITPKA, ITPR1, JAKMIP1, KCNB1, KCNC2, KCNC3, KCNC4, KCND2, KCNG1, KCNH6, KCNIP3, KCNK13, KCNMA1, KCNN2, KCNQ1, KCNQ5, KCNS3, KIF12, KIF18B, KIF7, KIFC1, KLF13, KLF5, KLHL13, KLK2, KLK3, KNDC1, KNSTRN, KPNB1, KRT2, KSR1, LAMA5, LAMB1, LAPTM4B, LBR, LDHA, LDLRAD4, LEF1, LGALS3BP, LGALS8, LHFPL2, LHX4, LIMD2, LMNB2, LMO7, LMX1B, LPAR3, LRG1, LRRC4C, LRRC75A, LRRC8C, LRRN1, LTBP3, LYPD6, LYPD6B, MAFF, MAGI1, MAJIN, MALL, MAMLD1, MAN1C1, MAP2, MAPK6, MAPRE2, MARVELD2, MAST4, MATN2, MATR3, MB21D2, MCC, MCM10, MCTP1, MDGA1, MECOM, MED12L, MEIS3, MELTF, METRNL, MID1, MKRN2OS, MMP24, MNS1, MOB3C, MORN1, MPHOSPH9, MR1, MRAS, MT1G, MTBP, MTFR2, MTMR11, MTSS1, MXD3, MXRA7, MYBL2, MYLK, MYO15B, MYOF, MYOZ1, MYRIP, N4BP3, NANOS1, NAP1L3, NATD1, NCAPG2, NDC80, NEDD9, NEFH, NEGR1, NEK2, NFAM1, NFASC, NGFR, NHERF1, NHLRC4, NKPD1, NMNAT2, NOP58, NOTCH3, NPR3, NR3C1, NR5A2, NRG2, NRG3, NRG4, NRXN3, NSG1, NT5DC3, NTF4, NTN4, NTRK2, NUDT11, NUDT17, NUP54, NUP88, NUP93, NXN, NXNL2, NXPH3, OBSCN, OBSL1, OGDHL, OLFM1, OLFM2, OPRK1, OPTN, OSBPL8, OVGP1, P2RX2, P2RY11, P3H2, PAK1, PALM, PALMD, PARPBP, PAX1, PAXBP1, PBK, PCBP3, PCDH11Y, PCDHB10, PCDHB11, PCDHB12, PCDHB13, PCDHB14, PCDHB15, PCDHB4, PCDHGA1, PCDHGA3, PCDHGA7, PCDHGA8, PCDHGB4, PCDHGB5, PCED1B, PCGF5, PCOLCE, PDE4D, PDGFA, PDIA2, PDK3, PDLIM3, PDX1, PDZD4, PEBP4, PERM1, PGBD5, PGCKA1, PHF21A, PIF1, PITPNM3, PKIG, PKMYT1, PLA2G2A, PLCB2, PLCD4, PLCG2, PLCL1, PLEKHA2, PLK1, PLLP, PLP2, PLPP2, PLPP4, PLPP6, PLXDC2, PNMA1, PNMA2, POLQ, POLR1E, POLR3D, POPDC1, POU4F1, PPAN, PPARD, PPAT, PPFIA2, PPIC, PPL, PPM1M, PPM1N, PRKG2, PRR29, PRSS16, PRSS22, PRUNE2, PSD3, PSMD5, PTGFR, PTHLH, PTK6, PUM3, RAB37, RAB9B, RAD21, RAD51AP1, RAD54L, RAET1G, RAI2, RANBP3L, RASD2, RASL10B, RASSF5, RBP5, RBP7, RCAN2, RCOR2, REEP1, REEP2, RERE, RET, RGL1, RGS11, RGS19, RHBDL1, RHBDL2, RILPL2, RIMS4, RNF150, RNF180, RNF217, ROR2, RORC, RPGRIP1, RPL4, RPS6KA3, RRM2, RTEL1, RTN2, RTN4RL1, RTN4RL2, RUNDC3A, RUVBL1, S100A10, S100P, S1PR3, SALL2, SAMD11, SAMD14, SAMD4A, SATB1, SAXO4, SCAI, SCAMP5, SCD5, SCIN, SCN4B, SCN8A, SCNN1B, SCNN1G, SCOC, SCRN1, SCUBE3, SDC4, SELL, SEPTIN4, SERHL2, SFMBT2, SGPL1, SH3RF3, SHC2, SHCBP1, SHF, SHFL, SHH, SHISA4, SIDT1, SIX2, SKIDA1, SLC13A3, SLC1A5, SLC24A3, SLC25A5, SLC29A1, SLC2A3, SLC30A3, SLC35F3, SLC38A3, SLC39A8, SLC41A2, SLC43A1, SLC44A3, SLC45A3, SLC4A8, SLC52A3, SLC6A19, SLC7A11, SLC7A13, SLC9A3, SLIT1, SMARCD3, SMCO3, SMTN, SNAI2, SNAP91, SNRK, SNX24, SOAT1, SORL1, SOWAHA, SP100, SPATA1, SPC24, SPC25, SPECC1, SPRED1, SPRED3, SPRY4, SPTLC3, SPTSSB, SREBF1, SSTR2, ST3GAL5, ST6GALNAC1, ST6GALNAC5, ST8SIA4, STAT5A, STC2, STEAP3, STEAP4, STMN3, STON2, STX1B, STXBP6, SUFU, SULT2B1, SUSD4, SUSD5, SVIL, SYBU, SYDE1, SYDE2, SYNC, SYNE1, SYNM, SYT4, SYT9, SYTL2, TAB3, TBX6, TDP1, TEN1, TENM2, TERT, TFRC, TGFA, THPO, TIMP2, TLE2, TMBIM1, TMBIM4, TMC7, TMEFF2, TMEM123, TMEM132E, TMEM158, TMEM178B, TMEM255B, TMEM51, TMEM63A, TMEM86A, TMOD1, TMPO, TMSB4X, TNFAIP3, TNFRSF19, TNIK, TOM1L2, TOX2, TRIB3, TRIM54, TRIM56, TRPC1, TSHZ3, TSLP, TSPAN1, TSPAN31, TSPAN7, TSPOAP1, TTC9, TTF2, TTK, TUBA1A, TUBB4A, UAP1, UBA7, UBE2C, UGT2B17, UNC13A, UNC5B, UNC5C, UPK3A, VANGL2, VEPH1, VIPR2, VN1R1, VPS37D, VWA5A, VWDE, WDR62, WDR76, WLS, WNT2B, WNT4, WNT9A, WSCD1, WWC2, YPEL3, YRDC, ZBTB20, ZBTB46, ZBTB47, ZBTB7C, ZBTB8B, ZCWPW1, ZDHHC12, ZDHHC15, ZFTA, ZNF121, ZNF219, ZNF385B, ZNF516, ZNF534, ZNF629, ZNF711, ZSWIM5, ZWILCH
Column: mmc2.xlsx-Table_S4-Table_S4_DEGs_and_Differential_H3K4me3_Peaks
Caption: Supplementary data 2

Genes (1367): A2M, AADAT, AAMDC, ABCC4, ABCC5, ABCC8, ABCG1, ABCG2, ABHD1, ABHD15, ABLIM3, ABR, ACAA2, ACACA, ACADL, ACKR3, ACO1, ACOT7, ACP3, ACSF2, ACSL3, ACSL6, ACSM3, ACSS3, ACTA2, ACTL6A, ACYP1, ADAM28, ADAM7, ADAM9, ADAMTSL4, ADCY1, ADCY5, ADD2, ADGRF4, ADH1C, ADM5, ADORA2B, AFAP1L2, AFF3, AGAP2, AGO4, AGPAT2, AGPAT4, AGTRAP, AHDC1, AIDA, AK4, AKAP12, ALDH16A1, ALDH1A3, ALDH2, ALDH3A2, ALDH3B1, ALDH5A1, ALOXE3, ALPK2, ALS2CL, ALX4, AMDHD1, AMIGO2, AMOT, AMOTL1, ANGPT2, ANKEF1, ANKRD24, ANKRD44, ANKS1B, ANLN, ANO10, ANO7, ANTXR1, ANXA2, AOC1, AOC2, AOC3, AP3B2, AP4S1, APBA1, APLN, APOBEC3B, APOBEC3C, APOL1, APOL4, APOL6, AQP1, ARHGAP19, ARHGAP26, ARHGAP27, ARHGAP28, ARHGAP29, ARHGAP30, ARHGAP31, ARHGAP32, ARHGAP33, ARHGEF17, ARHGEF25, ARHGEF3, ARHGEF38, ARHGEF40, ARL6, ARMC12, ARNT2, ART3, ARX, ASPHD2, ASPM, ASRGL1, ASTL, ATAD2, ATAD5, ATG3, ATL2, ATOH8, ATP10D, ATP11A, ATP13A3, ATP1B1, ATP2A1, ATP6V0A1, ATP6V1H, ATP8A1, ATP8B3, ATP9A, ATXN7L1, AUNIP, AURKA, AUTS2, AZGP1, B3GNT2, B4GALNT3, B9D1, BAHD1, BAMBI, BANK1, BDH2, BEAN1, BEND4, BEX2, BFSP1, BHLHA15, BICD2, BLNK, BMF, BMPR1B, BOK, BOP1, BRCA1, BRSK1, BSN, BTG3, BTLA, BUB1B, BZW2, C14orf132, C18orf54, C1QTNF1, C1QTNF3, C1QTNF6, C1orf159, C1orf53, C2orf72, C5, C6orf118, CA11, CACNA1G, CACNA2D2, CACNB3, CACNG4, CADPS2, CALCOCO1, CAMK2B, CAMK2G, CAMK2N1, CAMKK2, CAPG, CAPN15, CAPN5, CAPNS1, CARMIL2, CBR3, CBX2, CBX7, CCDC138, CCDC148, CCDC18, CCDC69, CCDC74A, CCDC83, CCDC88B, CCL28, CCNB2, CCNH, CCNJL, CCP110, CD163L1, CD200, CD274, CD2AP, CD34, CD59, CD63, CD82, CDC25C, CDC42EP3, CDC6, CDC7, CDCA2, CDCA8, CDH18, CDH26, CDH3, CDK2, CDK5R1, CDKL1, CDKN2A, CDKN2B, CECR2, CELSR1, CENPA, CENPE, CENPN, CENPO, CENPP, CENPU, CEP120, CEP128, CEP152, CEP295, CEP55, CEP57, CEP78, CERCAM, CES4A, CFAP157, CFAP52, CHD7, CHMP3, CHRM3, CHRNA2, CHRNA3, CHRNE, CHTF18, CIB2, CIMIP2B, CIT, CKLF, CLEC1A, CLEC2A, CLIP3, CLMN, CLSPN, CLSTN3, CLU, CLUL1, CMC2, CMSS1, CMTM1, CNGA1, CNGB3, CNIH3, CNKSR2, CNKSR3, CNTF, CNTRL, COBL, COL16A1, COL18A1, COL28A1, COL3A1, COLEC12, COLGALT1, COMMD8, COQ10A, COXFA4L2, CP, CPAMD8, CPLX1, CPNE4, CPNE7, CPNE9, CPQ, CPT1C, CRACD, CRACR2A, CREB3L1, CREBRF, CRLF3, CRLS1, CRTC3, CRY2, CSE1L, CSGALNACT1, CSMD1, CSNK1G3, CSPG5, CTNNA2, CTPS1, CTSF, CTSH, CTU2, CUBN, CUX1, CYB561A3, CYP11A1, CYP46A1, CYSTM1, DAPK1, DAPK2, DAPL1, DARS2, DCDC2, DCP2, DCUN1D1, DDB2, DDC, DDIT4L, DDR1, DEGS2, DEK, DEMA1, DENND1B, DENND3, DEPDC1, DEPDC1B, DEPTOR, DGKH, DGKZ, DHX15, DHX58, DIAPH3, DISP2, DLG2, DLX1, DLX3, DMKN, DNA2, DNAAF3, DNAAF9, DNAH11, DNAH3, DNAH5, DNAH7, DNAH8, DNAH9, DNAJB2, DNAJC2, DNASE1L3, DNHD1, DNM1L, DNMT1, DOCK3, DPP4, DRC8, DSC1, DSN1, DTL, DTX3, DUOX2, DUOXA1, DUS1L, DUSP15, DUSP2, DUSP4, DUSP5, DYNC2I2, DYNLT1, DZANK1, E2F8, EBF4, ECT2, EDNRA, EFCAB11, EFCAB12, EFCC1, EFHC2, EFHD1, EFNA3, EFR3B, EGLN3, EIF1AX, EIF1B, EIF3E, EIF4B, EIF4EBP1, ELAPOR1, ELF4, ELK4, ELL2, ELOVL2, ELOVL5, ELOVL7, EMCN, EML1, EML2, EMP1, EMP2, EMP3, ENC1, ENDOU, ENO1, ENO2, ENPP1, ENPP3, ENPP5, ENTPD1, EPAS1, EPB41L1, EPHB2, EPHB3, EPHX2, EPHX4, EPRS1, ERBIN, ERCC6L, ERICH6, ERLIN2, ERMAP, ERO1A, ERO1B, ESCO2, ESPL1, ESRP2, ETNK2, ETV1, EVL, EVX1, EXTL1, EYA2, F5, FAM110C, FAM117A, FAM13A, FAM13C, FAM167B, FAM168A, FAM177B, FAM20C, FAM227A, FAM78A, FANCD2, FANCD2OS, FANCI, FAP, FBLN1, FBLN7, FBXL16, FBXO2, FBXO32, FBXO44, FBXO6, FECH, FER1L6, FERMT1, FGGY, FHOD3, FKBP5, FMN1, FMNL1, FN1, FN3K, FOS, FOSL2, FOXD1, FOXN3, FRAS1, FREM1, FRMPD1, FRMPD2, FSIP1, FTO, FUCA1, FZD2, FZD3, FZD7, G2E3, GAB1, GABARAPL2, GABBR1, GALNT10, GALNT7, GARNL3, GATA6, GBP3, GBP5, GCG, GCKR, GCLC, GCNT1, GCNT7, GDPD5, GEMIN4, GFM1, GGN, GGT6, GHRHR, GLB1L2, GLI3, GLIPR2, GLIS2, GLYCTK, GMFG, GMPR, GMPS, GNAI1, GNAL, GNAO1, GNB4, GNMT, GOLGA6L9, GOLT1A, GPA33, GPD1, GPER1, GPLD1, GPR137B, GPR146, GPR158, GPR37, GPR37L1, GPR63, GPSM2, GRAMD1C, GRAMD4, GRB10, GREB1, GRPR, GSC, GSN, GSTK1, GSTM3, GTSE1, H2AC11, H2BC12, HACD2, HACD3, HADHB, HAS3, HAT1, HAUS6, HAUS8, HCST, HEBP1, HECTD2, HECW2, HERC3, HES2, HES6, HEXB, HEY1, HFE, HFM1, HHIPL2, HIBADH, HILPDA, HIVEP2, HIVEP3, HJURP, HK2, HMOX1, HOMER2, HOXA10, HOXA11, HOXA13, HOXA9, HOXB6, HOXC10, HOXC11, HOXC12, HOXC13, HOXC8, HOXC9, HPGD, HPX, HS3ST1, HSD17B14, HSD17B6, ID1, ID3, IER5L, IFIT1, IFIT2, IFIT3, IFITM1, IFITM3, IFT46, IGF1, IGF1R, IGFALS, IGFBP3, IGSF9, IKZF3, IL1B, IL1RAPL1, IL36G, IL36RN, IL38, IL4R, IL6ST, INHBB, INPP4B, INSIG2, IQGAP2, IQGAP3, IRF1, IRGM, IRX3, IRX5, ISX, ITGA1, ITGA3, ITGB4, ITGB7, ITIH6, ITM2C, ITPK1, ITPKB, ITPR1, JADE2, JAG1, JAKMIP1, JAZF1, KALRN, KANK4, KASH5, KCNAB3, KCNC2, KCNH6, KCNIP3, KCNJ13, KCNMA1, KCNN2, KCTD1, KDM6A, KIAA0513, KIF20A, KIF22, KIF7, KIFC1, KLC3, KLF13, KLHL29, KLHL5, KLK15, KLK2, KLK3, KLKB1, KLRG2, KMT2C, KNSTRN, KNTC1, KRT19, KRT2, KSR2, KYNU, L3MBTL3, LAD1, LAMA1, LAMA5, LAPTM4B, LARGE1, LDAF1, LDHB, LDLRAD4, LEF1, LEPR, LFNG, LGALS8, LHFPL2, LHPP, LHX9, LIF, LIFR, LIX1L, LMCD1, LMLN, LMO7, LOXL1, LPAR3, LRBA, LRP1, LRP8, LRRC37A3, LRRC46, LRRC4C, LRRN1, LTBP3, LTN1, LUZP1, LUZP2, LYAR, LYPD3, LYPD6B, LYPLA2, LYRM9, MACIR, MACROD1, MAFF, MAGI1, MAGOHB, MAJIN, MAK, MAK16, MALL, MAML3, MAN1C1, MANEA, MAP1B, MAP2, MAP9, MAPK10, MAPK6, MAPKAPK2, MARVELD2, MAST4, MASTL, MATN2, MATR3, MB, MBD5, MBOAT2, MBOAT7, MCC, MCM7, MCTP1, MDC1, MDGA1, MDM2, MECOM, MEIS1, MELK, METAP1D, METRNL, METTL8, MEX3A, MFHAS1, MFSD2A, MFSD6, MGST2, MICAL1, MID1, MIPEP, MIS18BP1, MKI67, MME, MMP10, MMP21, MMP24, MMS22L, MND1, MNS1, MNX1, MOB3C, MOGAT2, MPHOSPH9, MPP1, MR1, MRAS, MSH5, MSMB, MSRB2, MSRB3, MSX2, MTBP, MTFR2, MTHFD1L, MTMR10, MTMR2, MTMR9, MTURN, MUL1, MVP, MXD3, MXRA7, MYBPC1, MYC, MYCBP2, MYH7B, MYLK, MYO15B, MYOM1, MYOM2, MYOZ1, MYOZ3, MYRIP, MYT1, MYZAP, N4BP2L1, NAA15, NAB1, NAMPT, NANOS1, NATD1, NAV1, NCALD, NCAPD2, NCAPG2, NCAPH, NCKAP5, NCKAP5L, NCOA2, NCOA3, NCOA7, NDFIP1, NDFIP2, NDP, NDRG3, NEB, NECTIN1, NEDD9, NEIL1, NEK2, NEMP1, NEO1, NETO2, NEXN, NFAM1, NFASC, NFAT5, NFE2L3, NFIL3, NFKB2, NHLRC4, NHSL1, NIFK, NIN, NIPAL3, NKPD1, NLGN1, NMB, NMNAT2, NMRK1, NOP2, NOP58, NOTCH3, NOX1, NOX5, NPAS1, NPTN, NPTXR, NRG3, NT5DC3, NTF4, NTHL1, NUCB2, NUDCD1, NUDT1, NUP54, NUP93, NUSAP1, NYAP1, OAS3, OCLN, OIP5, OPRK1, OPTN, OR51E1, OR51E2, OR5B12, OR5B2, ORAI3, ORC5, OSBPL8, OTUD3, OTULIN, OVGP1, OXCT1, P2RY11, P3H2, P4HA2, P4HA3, PACRG, PAG1, PAK1, PALM, PALMD, PARD3B, PBLD, PBX1, PCBD2, PCBP3, PCDHB3, PCDHB6, PCED1B, PCGF5, PCNA, PCNX4, PCOLCE, PCYOX1, PDCD11, PDE11A, PDE4D, PDE6D, PDE7B, PDGFA, PDK3, PDLIM3, PDLIM5, PDSS1, PDXP, PDZD2, PEBP4, PELI2, PEMT, PEPD, PERM1, PEX11A, PFAS, PGC, PGM1, PHF21A, PHGR1, PHTF2, PHYH, PIF1, PIK3IP1, PIK3R2, PINK1, PITPNM3, PKIB, PKIG, PKMYT1, PKP1, PLA2G2A, PLA2G4C, PLA2G4E, PLCD3, PLEKHB1, PLEKHG1, PLEKHH1, PLIN1, PLLP, PLP2, PLPP2, PLXDC1, PLXDC2, PMEPA1, PMM2, PNMA1, PNP, PNPT1, POLA1, POLD1, POLE2, POLR1F, POLR1G, POLR3GL, POMT2, POP1, POT1, POU2AF1, PPAN, PPARD, PPARGC1B, PPEF1, PPFIA2, PPFIBP1, PPM1N, PPP1R14C, PPP1R42, PPP2R5B, PRC1, PRDM1, PRDM11, PRDX4, PRIM1, PRIM2, PRKCH, PRMT5, PROSER3, PRSS16, PRSS22, PRUNE2, PSD3, PSMD5, PTGFR, PTK6, PTPMT1, PTPRR, PUM3, PUS1, PXDN, PYGL, PYGM, QKI, RAB27A, RAB6B, RABL3, RAD18, RAD21, RAD51, RAD51AP1, RAD51C, RAD54B, RALB, RALGPS1, RARB, RASL11A, RASSF5, RBBP8, RBKS, RBMS2, RBP5, RCAN2, RCAN3, RCBTB2, RCC1, RCCD1, RCN1, REEP1, REEP2, RELB, REP15, RERE, RFWD3, RGL1, RHBDF2, RHD, RHOB, RIDA, RILPL2, RMI2, RNASEL, RNF180, RNF217, ROBO3, ROR2, RPAP2, RPGRIP1, RPL4, RPS6KA3, RRAGB, RRM1, RRM2, RSL24D1, RTEL1, RTN4RL1, RUFY1, RUNDC3A, RUVBL1, S100A10, SAC3D1, SALL2, SALL4, SAMD11, SAMD14, SAMD9, SCAI, SCAMP5, SCD5, SCIN, SCLT1, SCLY, SCN4B, SCNN1B, SCNN1G, SCOC, SCPEP1, SCUBE2, SDC2, SDC4, SDR9C7, SELENBP1, SELL, SEMA5A, SEMA6A, SEPTIN6, SERBP1, SERPINI1, SFTPA2, SFXN2, SGCB, SGPL1, SGTB, SH2D4A, SH3BP5, SH3RF1, SHB, SHBG, SHCBP1, SHISA4, SHISA9, SIDT1, SIPA1L2, SIX1, SIX4, SKIL, SLAIN1, SLC11A1, SLC16A10, SLC16A2, SLC16A7, SLC19A1, SLC22A17, SLC22A2, SLC25A34, SLC25A5, SLC2A9, SLC35F1, SLC35F5, SLC35G1, SLC36A4, SLC37A2, SLC38A9, SLC39A11, SLC39A8, SLC43A1, SLC44A3, SLC45A1, SLC45A3, SLC4A5, SLC4A8, SLC51A, SLC52A3, SLC60A1, SLC6A12, SLC6A4, SLC7A2, SLC9A3, SLC9A7, SLC9B1, SLIT1, SLPI, SMAD3, SMAD6, SMARCD3, SMC1A, SMC4, SMCHD1, SMCO3, SMIM3, SMPD4, SMYD3, SNAI3, SNCG, SNRK, SNRPA, SNRPB, SOAT1, SORBS2, SORL1, SOX9, SP100, SPAG6, SPARC, SPATA1, SPC25, SPECC1, SPOCK1, SPRED3, SPRY4, SPTAN1, SPTBN1, SPTLC3, SRGAP1, SRL, SSBP2, SSBP4, SSX2IP, ST3GAL5, ST6GALNAC1, ST7, ST8SIA1, STAG1, STAP2, STARD6, STBD1, STC2, STEAP4, STIL, STIM1, STK17B, STK39, STMN1, STON2, STRIP2, STX12, STXBP5L, STXBP6, SUFU, SULT1A2, SULT2B1, SUSD4, SUSD6, SUV39H2, SVIL, SYBU, SYDE2, SYNC, SYNE3, SYNGR4, SYT11, SYTL2, SYTL3, SYTL5, TAB3, TACSTD2, TAF4B, TAMALIN, TAPBPL, TAX1BP1, TBR1, TBX19, TCEAL3, TCF19, TCOF1, TCTN2, TDP1, TDRD1, TDRD7, TECPR2, TEF, TENM2, TESK2, TFAP4, TFRC, TGFA, TGFB3, TGM2, TGM5, THRB, TIFA, TIMELESS, TIMM10, TIMP2, TJP1, TKT, TLE2, TLL2, TM4SF1, TMA16, TMC7, TMCC3, TMEFF2, TMEM100, TMEM117, TMEM123, TMEM144, TMEM164, TMEM170A, TMEM216, TMEM217, TMEM229B, TMEM255B, TMEM38B, TMEM51, TMEM59, TMEM63A, TMEM86A, TMPO, TMSB4X, TNFAIP8, TNFRSF10B, TNFRSF12A, TNFRSF13C, TNFRSF19, TNIK, TNS1, TNS2, TNS3, TOM1L2, TONSL, TOP2A, TOPBP1, TP53I3, TPPP, TRAP1, TRHDE, TRIM2, TRIM27, TRIM36, TRIM45, TRIM54, TRIP13, TRIT1, TRMT10C, TRPS1, TSEN2, TSHZ3, TSPAN15, TSPAN31, TSPOAP1, TTBK1, TTC28, TTC9, TTF2, TTLL10, TUBA1A, TUBA3D, TUBG1, TULP4, UAP1, UBA6, UBA7, UBE2C, UCHL3, UCK2, UGP2, UGT2B11, UGT2B17, UGT2B4, UHRF2, UPB1, UPK1A, USP11, UST, VAMP1, VASH1, VASH2, VEPH1, VOPP1, VPS37D, VPS54, VPS8, VWA5A, VWA8, WBP1L, WDHD1, WDR43, WDR62, WNT2B, WNT4, WNT9A, WWTR1, YBX3, YRDC, ZBTB10, ZBTB20, ZBTB46, ZBTB7C, ZC3H6, ZC3HAV1L, ZCWPW1, ZDHHC12, ZDHHC14, ZFAND3, ZFHX4, ZFP36, ZFP36L1, ZFP36L2, ZFTA, ZFYVE1, ZGRF1, ZHX2, ZIC2, ZMAT1, ZMYND10, ZNF121, ZNF215, ZNF219, ZNF385B, ZNF385C, ZNF404, ZNF483, ZNF540, ZNF578, ZNF629, ZNF680, ZNF681, ZNF697, ZNF703, ZNF713, ZNF843, ZPLD1, ZSCAN31, ZSWIM6, ZWILCH
Column: mmc2.xlsx-Table_S5-Table_S5_DEGs_and_Differential_H3K27ac_Peaks
Caption: Supplementary data 2

Genes (547): A2M, A4GALT, ABCC5, ABCC8, ABHD4, ABI3BP, ACO1, ACSBG1, ACSL6, ADAMTS17, ADARB2, ADCY5, ADGRB2, ADGRL2, ADRA2C, AGPAT4, AHDC1, AHRR, AKR1C3, ALOXE3, ALX4, AMDHD1, AMIGO1, AMY2B, ANKS1B, ANO2, ANO9, AOC1, APC2, APCDD1, APLP1, APOBEC3B, AQP1, ARHGAP26, ARHGEF17, ARHGEF3, ARHGEF39, ARHGEF40, ARNT2, ASPHD2, ASRGL1, ATG4D, ATG9B, ATOH8, ATP10D, ATP2A3, AUTS2, B3GLCT, B4GALNT3, BAHD1, BCAS1, BEAN1, BRINP1, BSN, BST2, BTC, BTLA, C14orf132, C1QTNF1, C1QTNF6, C1orf159, C1orf54, C3orf18, C4orf50, C5, CACNA1G, CACNA1H, CACNA2D2, CACNB2, CADM1, CALCOCO1, CAMK2B, CAMK2N1, CAPS2, CARNS1, CBLN2, CCDC146, CCDC69, CCDC85A, CCDC88B, CCNJL, CD200, CD82, CD83, CDH18, CDH3, CDT1, CECR2, CELSR1, CERCAM, CERK, CES4A, CFAP221, CFAP43, CFAP61, CFAP65, CHD5, CHRD, CHTF18, CIB2, CILP, CLCF1, CLIP2, CMTM7, CNIH3, CNTN4, CNTN5, CNTNAP3, COL16A1, COL18A1, COL27A1, COL28A1, COL6A2, COL8A2, COLGALT2, CPLX1, CPNE4, CPNE5, CPT1C, CRACD, CRACDL, CRACR2A, CREG2, CRY2, CSF1, CSMD1, CTNNA2, CTSF, CTTNBP2, CYP11A1, CYP1A2, CYP2B6, CYP46A1, CYP4B1, DAB1, DACT3, DAPK2, DENND3, DGKB, DIRAS2, DLG2, DLX3, DMKN, DNAAF3, DNAJB2, DNAJC6, DNM1, DOK4, DPYSL2, DRC8, DTNA, DUSP9, DZIP1L, EBF2, EBF4, EFNB3, EGF, EGFL7, EIF1B, EIF4E3, EIF5AL1, ELFN2, ELK3, ELOVL7, EMID1, EML1, ERICH5, ETNK2, ETNPPL, ETV5, EXTL1, F12, FAM117A, FAM78A, FANCI, FBLIM1, FBLN1, FBLN2, FBXL16, FBXL2, FDXR, FER1L6, FGF12, FGFR4, FHOD3, FLT3, FLT4, FMNL1, FNDC5, FOXD1, FRAS1, FRMD3, FSTL4, FTSJ1, FYN, FZD7, GAB3, GABBR1, GABRA3, GAD1, GALNT14, GALNT15, GALNTL6, GARNL3, GATA6, GBA3, GDPD5, GGH, GHRHR, GJC1, GLIPR2, GLIS2, GLP2R, GLYCTK, GNAI1, GOLT1A, GPA33, GPLD1, GPM6B, GPR35, GREB1, GRIK2, GRIN3A, GRIP1, GRPEL2, GSN, GSTK1, HAS3, HAUS7, HBEGF, HEPH, HOXC13, HR, HSD3B1, HSPA12B, HSPBP1, HTRA1, HYDIN, ID4, IGF2BP3, IGFBP3, IGSF11, IGSF3, IHH, IPCEF1, IRAG1, IRF1, ISOC2, ITGA3, ITGB2, ITGB4, ITPKA, JADE2, KALRN, KANK4, KASH5, KCNB1, KCNC4, KCND2, KCNG1, KCNH8, KCNK13, KCNK3, KCNMA1, KCNQ1, KCNQ5, KIF12, KIF18B, KIF21B, KIF5A, KLHL3, KLHL32, LEF1, LHPP, LHX4, LMCD1, LMX1B, LRG1, LRP1, LRRC46, LRRIQ1, LRRN1, LRRTM4, LYPD6, LYPD6B, MACROD2, MAJIN, MAP1A, MAP1B, MAP6, MAPKAPK2, MAPRE2, MAPT, MARVELD1, MAST4, MAT1A, MATN2, MCTP1, MDGA1, MEI1, MET, METRNL, MID1, MMS22L, MOB3C, MR1, MRAS, MSRB3, MT1G, MT1X, MTBP, MTSS1, MVP, MYBL1, MYLK, MYO15B, MYOZ3, MYT1, MYZAP, N4BP3, NCALD, NCKAP5, NCKAP5L, NEB, NEDD1, NELL2, NFAM1, NFASC, NFATC2, NLE1, NMU, NOVA1, NPAS1, NPR3, NPTXR, NR2C2AP, NRG2, NRG3, NRXN1, NRXN3, NTF4, NUCB2, NXN, NXNL2, NYAP1, OBSCN, OBSL1, OLFM2, OPRK1, OPTN, P4HA2, PACRG, PALM, PALM3, PARD3B, PBK, PCBP3, PCDHGA7, PCDHGA8, PCDHGB4, PCDHGB5, PCLO, PCOLCE, PDE11A, PDE3A, PDGFA, PDGFRB, PDIA2, PDLIM3, PDX1, PDZD4, PDZK1IP1, PERM1, PFKP, PGR, PHLDB2, PIGZ, PIPOX, PITPNM3, PKMYT1, PKP1, PLCB2, PLCG2, PLCH2, PLCL1, PLCXD3, PLIN4, PLK3, PLPP7, PLXDC1, PNMA3, PNPT1, POU2AF1, PPFIA4, PPP1R36, PRKAR1B, PRKCH, PRSS16, PRSS23, PSMD5, PTGFR, PTH1R, PTPRR, QRFP, QSOX2, RACGAP1, RAD18, RAET1G, RALB, RALGPS1, RCN3, RCOR2, RFC4, RFC5, RGS11, RHBDF2, RNF125, RNF150, RNF180, ROR2, RPL13A, RPL23A, RPS19, RRP15, RTEL1, RTN4RL1, RXRA, SAMD14, SAMD4A, SAMD5, SATB1, SAXO4, SCAMP5, SCD5, SCG3, SCN4B, SCN8A, SCNN1B, SCUBE2, SCUBE3, SDC2, SEMA6D, SFMBT2, SGK1, SH3PXD2A, SH3RF3, SHC2, SHCBP1, SHFL, SHISA9, SLC14A2, SLC19A1, SLC1A2, SLC2A9, SLC30A3, SLC35F2, SLC38A3, SLC39A11, SLC4A8, SLC4A9, SLC6A12, SLC6A4, SLC9A3, SLIT1, SMARCD3, SMC3, SMYD2, SNAI3, SNRK, SORL1, SP100, SP140L, SPECC1, SPTB, SRFBP1, SRPX, SSBP3, ST3GAL5, ST6GALNAC1, ST8SIA4, STMN3, STUM, STX1B, STXBP6, SUGCT, SUSD4, SVIL, SYBU, SYNE1, SYNE3, SYNPO, TBC1D4, TCF7, TCN2, TG, TGFA, TGFB3, TGM2, THPO, TIMP2, TLE1, TMBIM4, TMCC3, TMEFF2, TMEM117, TMEM158, TMEM255B, TMEM51, TMEM52, TNC, TNFAIP3, TNFRSF8, TOX2, TRDN, TRMT10C, TSHZ3, TSPAN7, TSPOAP1, TTC28, TTLL10, TUBA1A, TUBB4A, TWIST1, TXK, UMODL1, UNC13A, UNC13C, UNC5B, UPK1A, USP1, VANGL2, VAV3, VIPR2, VPS8, WNT10A, WNT9A, WWC2, ZBTB20, ZBTB46, ZBTB7C, ZBTB8B, ZCWPW1, ZHX2, ZNF385B, ZNF385C, ZNF598, ZSWIM5
Column: mmc2.xlsx-Table_S6-Table_S6_DEGs_and_Differential_H3K27me3_Peaks
Caption: Supplementary data 2

Paper: PMC9636493
